Source: Rummagene, which extracts columns of genes from supplementary tables. Genes are given as human symbols even where the study used another organism, and not in the table's order.

Genes (15): AIFM1 AKT1 BAD BAK1 BCL10 BCL2L1 BCL2L11 BIK BIRC3 BNIP3L BRAF CASP1 CASP10 CASP3 CASP6
Column: pone.0177343.s004.docx-0-Symbol
Caption: compared the expression profiles of genes involved in apoptosis by using real-time PCR arrays (**S1 Table**)  PCR array analysis of the effect of downregulation of ANP32B on apoptosis-related genes.(DOCX)  Click here for additional data file

Genes (12): ACTB B2M CASP8 DFFA HRK LTBR NAIP NOD1 RIPK2 TP53 TP53BP2 TRAF3
Column: pone.0177343.s004.docx-0-Symbol_1

Paper: PMC5423643
